Gene lists read by software from the paper's tables and supplementary files (Rummagene). Names were converted to human gene symbols, whatever the organism studied; row order is not kept.

Genes (5): GCG, PCYT1A, ATM, DOCK11, TSHZ1
Column: BSR-2022-0998_supp.pdf-50-GTT
Caption: Supplementary Figures S1-S4 and Tables S1-S4  Click here for additional data file

Genes (5): P2RY11, PPAN-P2RY11, DNMT1, EIF3G, PPAN
Column: BSR-2022-0998_supp.pdf-53-DNMT1
Caption: Supplementary Figures S1-S4 and Tables S1-S4  Click here for additional data file

Genes (5): MRPL4, DNMT1, PPAN, P2RY11, EIF3G
Column: BSR-2022-0998_supp.pdf-56-Unnamed_4
Caption: Supplementary Figures S1-S4 and Tables S1-S4  Click here for additional data file

Genes (7): MRPL4, PPAN, ICAM4, S1PR2, P2RY11, EIF3G, DNMT1
Column: BSR-2022-0998_supp.pdf-58-DNMT1
Caption: Supplementary Figures S1-S4 and Tables S1-S4  Click here for additional data file

Genes (17): WDR74, ICAM3, MRPL4, S1PR2, P2RY11, EIF3G, ALDOA, PPAN, RAVER1, IQGAP1, TYK2, ICAM4, MESD, POLR2A, DNMT1, TBC1D9B, PPAN-P2RY11
Column: BSR-2022-0998_supp.pdf-59-DNMT1
Caption: Supplementary Figures S1-S4 and Tables S1-S4  Click here for additional data file

Genes (22): ICAM3, UBTD2, DCAF1, RAVER1, CYP2R1, DNMT1, CENPK, GINS4, IQGAP1, TYK2, ARID2, FNIP1, P2RY11, YEATS2, DDX17, SETD9, EIF3G, MRPL4, GRAMD1A, S1PR2, TBC1D9B, WDR74
Column: BSR-2022-0998_supp.pdf-60-SEH1L
Caption: Supplementary Figures S1-S4 and Tables S1-S4  Click here for additional data file

Genes (19): SETD9, EIF3G, DNMT1, CENPK, FNIP1, ICAM3, PPWD1, P2RY11, UBTD2, RAVER1, POLR2A, ARRDC2, YEATS2, MRPL4, DCAF1, TYK2, SEH1L, S1PR2, DDX17
Column: BSR-2022-0998_supp.pdf-61-ALDOA
Caption: Supplementary Figures S1-S4 and Tables S1-S4  Click here for additional data file

Genes (6): IQGAP1, POLR2A, WDR74, ALDOA, TBC1D9B, DNMT1
Column: BSR-2022-0998_supp.pdf-63-Unnamed_5
Caption: Supplementary Figures S1-S4 and Tables S1-S4  Click here for additional data file

Genes (18): ARID2, YEATS2, RAVER1, CYP2R1, UBTD2, PPWD1, OLFM2, GINS4, S1PR2, GRAMD1A, DDX17, EIF3G, MRPL4, ARRDC2, ICAM3, P2RY11, SETD9, DNMT1
Column: BSR-2022-0998_supp.pdf-64-VPRBP
Caption: Supplementary Figures S1-S4 and Tables S1-S4  Click here for additional data file

Genes (10): PDE4A, ICAM4, DNMT1, CDKN2D, ANGPTL6, ICAM5, ICAM1, EIF3G, TYK2, S1PR2
Column: BSR-2022-0998_supp.pdf-66-Unnamed_0
Caption: Supplementary Figures S1-S4 and Tables S1-S4  Click here for additional data file

Genes (10): SERP1, ZNF516, ECH1, P2RY11, CKS2, MRPL4, CDC37, PPAN, YES1, SELENOT
Column: BSR-2022-0998_supp.pdf-66-CDKN2D
Caption: Supplementary Figures S1-S4 and Tables S1-S4  Click here for additional data file

Genes (12): EIF3G, CDC37, P2RY11, ANGPTL6, ICAM1, CDKN2D, TYK2, ICAM5, SELENOT, S1PR2, PPAN, DNMT1
Column: BSR-2022-0998_supp.pdf-67-Unnamed_0
Caption: Supplementary Figures S1-S4 and Tables S1-S4  Click here for additional data file

Genes (8): YES1, ECH1, ICAM4, CKS2, MRPL4, PDE4A, ZNF516, SERP1
Column: BSR-2022-0998_supp.pdf-67-CDC37
Caption: Supplementary Figures S1-S4 and Tables S1-S4  Click here for additional data file

Genes (13): S1PR2, TYK2, CDC37, ICAM1, ECH1, EIF3G, DNMT1, P2RY11, ICAM4, PDE4A, ICAM5, CDKN2D, ANGPTL6
Column: BSR-2022-0998_supp.pdf-68-Unnamed_0
Caption: Supplementary Figures S1-S4 and Tables S1-S4  Click here for additional data file

Genes (7): MRPL4, SELENOT, PPAN, CKS2, SERP1, ZNF516, YES1
Column: BSR-2022-0998_supp.pdf-68-ICAM4
Caption: Supplementary Figures S1-S4 and Tables S1-S4  Click here for additional data file

Genes (10): YES1, ZNF516, MRPL4, DNMT1, CSRNP2, ANGPTL6, CKS2, SERP1, ECH1, SELENOT
Column: BSR-2022-0998_supp.pdf-69-PPAN
Caption: Supplementary Figures S1-S4 and Tables S1-S4  Click here for additional data file

Genes (9): ANGPTL6, SHFL, RDH8, PPAN-P2RY11, H3C10, CSRNP2, PPAN, MRPL4, DNMT1
Column: BSR-2022-0998_supp.pdf-70-2b
Caption: Supplementary Figures S1-S4 and Tables S1-S4  Click here for additional data file

Genes (5): MRPL4, S1PR2, DNMT1, SHFL, OLFM2
Column: BSR-2022-0998_supp.pdf-71-Unnamed_0
Caption: Supplementary Figures S1-S4 and Tables S1-S4  Click here for additional data file

Genes (12): PDE4A, SHFL, SLC1A5, PPAN-P2RY11, ANGPTL6, CDC37, OLFM2, DNMT1, S1PR2, EIF3G, MRPL4, ICAM5
Column: BSR-2022-0998_supp.pdf-71-ICAM5
Caption: Supplementary Figures S1-S4 and Tables S1-S4  Click here for additional data file

Genes (11): SHFL, MRPL4, L2HGDH, S1PR2, ICAM5, DMAC2L, OLFM2, ICAM1, TMED3, DNMT1, ANGPTL6
Column: BSR-2022-0998_supp.pdf-72-ICAM5; BSR-2022-0998_supp.pdf-73-Unnamed_0
Caption: Supplementary Figures S1-S4 and Tables S1-S4  Click here for additional data file

Genes (8): PPAN-P2RY11, ICAM5, L2HGDH, TMED3, ICAM1, ANGPTL6, DMAC2L, DNMT1
Column: BSR-2022-0998_supp.pdf-73-C19orf66
Caption: Supplementary Figures S1-S4 and Tables S1-S4  Click here for additional data file

Genes (10): DMAC2L, ICAM5, SHFL, MRPL4, ANGPTL6, DNMT1, L2HGDH, TMED3, ICAM1, S1PR2
Column: BSR-2022-0998_supp.pdf-74-OLFM2
Caption: Supplementary Figures S1-S4 and Tables S1-S4  Click here for additional data file

Genes (15): MRPL4, ICAM3, SHFL, ICAM5, PPAN-P2RY11, PDCL3, FDX2, PPAN, ICAM1, ANGPTL6, TYK2, EEF2, CDKN2D, RDH8, RAVER1
Column: BSR-2022-0998_supp.pdf-75-CDC37
Caption: Supplementary Figures S1-S4 and Tables S1-S4  Click here for additional data file

Paper: PMC9727204
